Source: Rummagene, which extracts columns of genes from supplementary tables. Genes are given as human symbols even where the study used another organism, and not in the table's order.

Genes (11): COMT CYP19A1 CYP1A1 CYP1B1 GSTA1 GSTP1 NR1H4 NR1I2 SULT1E1 UGT1A8 UGT1A9
Column: 40360_2022_574_MOESM2_ESM.docx-0-Genes
Caption: mRNA expression by the method described previously. Sequences of primer are listed in Table S**1**  Additional file 2

Genes (9): COMT CYP19A1 CYP1A1 CYP1B1 GSTA1 GSTP1 SULT1E1 UGT1A8 UGT1A9
Column: 40360_2022_574_MOESM2_ESM.docx-3-Gene
Caption: mRNA expression by the method described previously. Sequences of primer are listed in Table S**1**  Additional file 2

Paper: PMC9158366
